Paper: PMC12052762 (part 1 of 2)
Gene lists read by software from the paper's tables and supplementary files (Rummagene). Names were converted to human gene symbols, whatever the organism studied; row order is not kept.

Column: Table2.xlsx-Table_S4-Unnamed_1
Genes (813): SEM1, NNMT, TOMM20, PRKACA, ZNF185, TUBB2B, KCNMA1, AANAT, FGF2, GRIA3, ATF2, PRKG1, PINK1, MED1, IL2RA, CARM1, TUBA1B, TAT, MED14, HMOX1, ESR1, RUFY1, PTPA, TF, KCNJ12, ATG7, HDAC6, SLC7A11, PPARG, MCL1, PDLIM1, PTGER1, AHSP, PTK2, KAT2A, KCNJ11, BCL2L11, TACR1, CHERP, C1QBP, TMEM140, EP300, CLU, SLC22A2, AK2, AZIN1, PIK3CA, ROCK1, ITGA2B, DNASE1, MTIF2, H2BC21, IL6, GRIK2, DNMT1, SMAD3, PSMA4, PNP, XPO1, STIM2, ANXA5, USF1, SERPINE1, ACACA, JAZF1, COPS7A, PSMD13, ICAM1, GFER, PPA1, LCN2, ZFP36, SGCB, PGRMC1, CDC42, GRINA, PSMA6, SOD1, KRT5, LPL, BAD, NPC1, ARF1, PSMA3, STAT6, ELAVL1, GRM5, F13A1, BAX, PSMD8, PSMA5, FN3K, SLC38A2, RPS16, MPP1, PRKCE, NR3C1, ERG, ALDH3A1, PRL, AMD1, CD38, GRIA4, CYP19A1, CNTN2, PSMD6, PSMB8, FANCD2, STIM1, GATM, COL6A1, PSMB7, CLDN3, GNG11, BRCA1, HGF, CRAT, TGM6, PLOD1, PLAU, KAT2B, COL4A1, EEF1A1, ASL, HSPA4, PSMD4, PSME1, SLC36A2, MAP3K5, GRP, CAV1, BEX3, PSMB1, PRKCA, NNT, GNMT, DBH, LIMA1, PSMA2, SLC26A1, TOP1, NSF, CACNA1B, CTNNA1, ATP13A2, PDP2, AHCY, PNMT, HSPD1, PLCG1, FHL1, MBP, ATP13A4, PSMA1, PSMD11, HDAC1, EGFR, SHMT1, CHAT, CEL, KIF2A, DRD1, AOC3, RNLS, VEGFA, KLF9, SLC34A1, RTN4, CCKBR, IGFBP1, PSAT1, CXADR, ADCY8, RAD51, HNF4A, DYRK1A, ASS1, SLC2A1, PSMC5, TNFRSF1B, TIMP1, BCL2L1, NPPC, ABCC8, SOD2, PGK1, LAP3, ARG2, DNM3, PSMB10, CCND1, OTC, PLCD1, ARSH, TFE3, ADK, KEAP1, FOXO3, KMT2D, SNCA, PSMB2, CHDH, SLC7A9, IL13, TMPRSS2, ACOX1, CACNA1E, NRGN, CSN1S1, NR1I3, GLO1, RAC1, THPO, IGFBP6, EPHA2, MAOA, PRKAA1, PIP4K2A, RUNX2, IFI27, EHMT2, H2BC12L, FEN1, GRIN2D, SLC18B1, TDO2, CALR, KLK3, IGFBP3, AGT, MET, MYC, AGXT, HDAC9, MB, NPR2, HSPG2, OMG, ITIH4, PSMD9, SMS, AGMAT, SAFB, CASP8, DHODH, GALNT3, IL5, PMF1, SLC12A4, PLA2G4A, CYP2C19, GIT1, GLA, CMA1, GRIN2B, ALDH9A1, EDN1, HACL1, PAOX, SHC1, VCL, IGFBP5, REN, PLCD3, SLC7A7, PSMB11, TNFSF4, OGG1, STAT5B, MYCN, LALBA, SLC25A17, IL1A, RBM10, TP53, FOSL1, SPG7, PPM1A, RACK1, CTNNB1, TREX1, PARP1, CASP2, MTAP, DNMT3L, SLC38A1, AGPS, GSS, JUN, PYY, DNMT3B, PRKAR1A, TRIM22, KRT3, ADCY10, RPS27A, NR4A1, IFNB1, MAT2B, ERBB2, CEMIP2, SERPINA3, PSMD12, FN1, UMOD, CTSD, SLC36A4, SAT1, TGM4, AOC1, AMACR, TOP2A, DMGDH, HSD17B4, BBOX1, ABCB1, SLC19A1, WIPF1, ATRIP, GSK3B, ALPP, GJA5, SRPK1, TAP1, BHMT2, IBSP, SNN, METTL16, PSMD2, IRF3, CREB1, CYP1A2, MAPK3, PTGS2, GCH1, SLC47A1, MTRR, PSME2, WWTR1, SOAT1, CCNE1, EIF4E, MARK1, KRABD4, FASLG, MAPK10, SARDH, GLS, IPO7, PPARD, HIP1, SLC5A6, TJP2, NOS2, TPH1, MAP2K1, C10orf90, GLUD1, FLT3, MAG, ATG5, SLC27A2, METTL23, CD36, HDAC10, PSMC6, DOHH, ADA, RGS10, VDAC1, TGFB3, MAPK8, SAT2, CXCL5, WNT5A, CSNK2B, PLCB1, MPO, PTPN2, GRIN3A, KCNJ2, SLC4A2, SLC7A6, PRKCB, XDH, CDK4, KPNA1, CTSA, MYLK, SLC38A3, HTN3, GRIA2, CHRNA7, ACOT8, TNF, GJA4, VSIR, GBA1, HDAC2, PRPF8, EGF, ARHGEF7, EIF2AK3, RHOA, LRRK2, CD247, FOS, SLC22A16, DNMT3A, RYBP, TAF7, GRID2, SLC18A3, LEPROT, DAPP1, EIF2S1, MMP9, SLC6A9, KCNJ1, CDKN3, AURKA, IVL, NAP1L1, SMOX, ABCD1, MMP7, PDXK, FDX1, GRIN2A, FAS, PSMC1, YAP1, EEF2, PRUNE1, VIP, ACHE, PSMC2, MFAP3L, EIF3F, CTSB, ESR2, TGM5, CXCL8, DIABLO, CDKN2B, PSMD7, BIRC5, FAR2, H2AC6, CFD, APRT, ATN1, HDC, ACAN, CACNG2, PSMF1, SIN3A, CYCS, NPY, RNF11, BLZF1, HBB, RHOD, VIM, TUBB2A, GUSB, ATP13A5, CASR, BMP6, CNBP, ACOX2, LAMA2, TGM1, PSMD10, MTR, APC, DHFR, AOX1, MMP2, GFAP, ADPRH, DDAH2, NFKB1, AZIN2, BIRC3, RCOR1, BCHE, PPARGC1A, NPM1, ALDH7A1, CEBPB, ITGB3, KITLG, ALK, PSMB9, SCP2, BCL2, BGLAP, IL10, LOX, GAS1, IL4, ARG1, PPBP, MAX, GFM1, RTN4R, FGF23, PSMC4, BNIP3, SMAD2, PDPR, CBS, TGM3, TH, ENDOD1, MTHFR, STAT3, PSMD14, CDH1, GNAS, OAT, TYR, MAT2A, PF4V1, JUND, VDR, NFE2L2, TRPM4, RPS6KB1, KDM1A, CASP3, MGAM, MTOR, CSNK2A2, HSPA8, NOS1, SLC22A4, CD44, CASP9, PSMD3, H3C10, GRIN1, PF4, GPT, PXN, MMD, CCL4, LDLR, ADRB2, KCNJ15, NR1H2, PCBP2, MAT1A, SRF, SMARCA4, SPR, MAOB, ST3GAL4, PHYH, SLC6A3, SI, DAO, SLC22A3, TMLHE, GNPAT, TRPC1, SPARC, GLUL, IDH1, NRG1, KCNQ2, OAZ1, CTTN, CDK5, TGM2, ALDH18A1, GLUD2, CDKN2A, CDK2, UPF1, ACP3, GJB2, CSNK2A1, SPP1, AFP, TXNRD1, TNFRSF1A, TIMP2, PSMD5, SRC, H3C14, RAB14, TJP1, GJA1, SLC12A8, IL1B, PTHLH, HPSE, DHPS, TFRC, EXT2, PRKAR2B, CDKN1A, TGM7, RBM39, RABGAP1L, IFNG, GPC1, SLC7A3, PDP1, HAO1, THBS1, SLC7A1, PSMD1, PCBP1, XIAP, ATP8A1, GLYATL1, PSMB6, TPM1, NRIP1, IL2, SEMA3A, PSMB5, MAPK1, TIAM1, HIF1A, PKM, ENO2, FDXR, SLC3A1, ASAH1, STAT1, PSME3, CCL5, SST, PYCR1, MDM2, GCK, SLC7A14, RAB31, TFPI, PSMC3, MCM4, CAT, H4C16, SLC32A1, NOS3, TLR2, HABP2, CYP11A1, KCNJ4, PTH, TUBA4A, ASGR1, PHEX, GABPA, FOXO1, EIF2AK1, SLC7A2, SLC22A1, SLC38A9, MAP3K7CL, KL, AKR1A1, AHR, PRG2, CSNK1A1, LACC1, LIG1, TFAP2A, DDC, NCOA2, PTGS1, GAMT, HMGCR, TP73, ADRB1, GAPDH, PRG4, DNAH8, ACOX3, PRKN, PSMB4, ALB, SERINC5, SLC12A2, TRPM7, DCN, CCNB1, BDNF, MLH3, F7, ANPEP, H2AX, TSPO, MAPT, GHRH, FAR1, ANXA2, PSME4, KLF7, DUSP19, SRM, OAZ3, MED23, MAPK14, STAT5A, HBA1, YPEL5, MMP14, IFNA1, ODC1, IGF1, LPA, GP1BA, RSU1, ACAA1, EIF4EBP1, CHEK2, SIK2, HRH2, PCNA, ABAT, SP1, ATP13A3, SLC7A10, ATF4, PPP5C, YY1, CDC7, LTF, CD4, PPT1, E2F1, NISCH, SLC3A2, NUDT21, AKT1, MMP1, IL4I1, DDO, SLC7A5, ACP5, IGFBP2, HTT, EIF5A2, NME2, SLC38A5, RPTOR, GRIA1, PSMB3, NFYA, PVALB, UBE2D3, BHMT, RBBP4, SMAD4, AQP3, HBG1, CCS, PRDX6, NFYB, INS, APP, TSC22D1, TCN2, SLC5A1, ITGB5, GSR, CRP, GAST, ADORA2A, GRIN3B, CCNA2, KCNJ5, SLC2A4, LIN28A, TCF4, CDKN1B, KNG1, LIF, NRDC, TAX1BP3, MAPK7, PTPN12, SLC6A4, CROT, NQO1, LRPAP1, ADI1, OAZ2, TGFB1, TGFA, RB1, SLC7A8, TXN, ASNS, NAT2, EIF5A, CAMK2G, TYMS, NUCLEOLIN, OXA1L, POLI, PTPN3, SDHC, TXNRD2, PMFBP1, GNAI1, CLDN2, PSMA7

Column: Table2.xlsx-Table_S5-Unnamed_9
Genes (911): UPB1, DKK1, FYN, MAGEA6, TNXB, MMD, ARG1, MYO5C, DNAJC12, TPD52, SLC25A15, VIL1, HPGD, ALDH5A1, GOLM1, ACAA1, HGD, NR3C2, COLEC11, NEDD4L, RRAGD, GGT5, RAD51AP1, KNTC1, FAH, FAM13A, SERPINB1, ADI1, NEK2, SRD5A1, KHDC4, PFKFB1, FMO4, CPEB3, CBS, TCEAL9, TCIM, DNAJC6, GYG1, GGPS1, XDH, SSR1, DHRS1, ADSS2, ID1, SLC1A4, IER2, CYP4A11, CTH, SHMT1, ABCC4, ODC1, UBE2Q1, ID2, DNMT1, GBA3, BHMT2, AKR1D1, LIPG, GPD1, LYVE1, CCNE2, CD14, ADH1B, UBR5, PDGFRA, TUBA1B, HGFAC, ITIH1, SLC4A4, GPM6A, ALDOA, C9, TMEM45A, MT1M, PSD3, TACC3, ECHS1, CCT5, MRPS17, NTAQ1, RBP1, SLC16A2, PCNA, CD5L, EMC2, CTSO, XPOT, CES2, APOC4, ABHD6, PXMP2, SNRPD1, MCM7, SLC27A5, FAHD2A, PSMD4, TRIP13, DTL, CLGN, HMGCL, DUSP1, HEATR1, S100A10, BGN, MT1E, HAO2, MTTP, NAAA, RPN2, CCL20, AZGP1, AKR1C3, ALAS1, STAM, UCK2, ROBO1, TOMM20, KIF2C, HABP2, WDR12, POLR3C, FABP1, GYS2, NUP37, SLC27A2, PLGLB2, RDH16, YWHAB, GNMT, PEG10, ABCG2, KDELR3, PLSCR4, ACADS, DHODH, HAL, ITIH4, CUX2, SAA1, CLN3, SDF2L1, PLPPR1, BCHE, ANP32E, CRYL1, MPC1, RCAN1, JUNB, ATP6V1C1, CRHBP, RBM12, KIF20A, CYP2J2, FOXM1, NDRG2, HDAC6, DCXR, FEN1, CENPU, CFP, HBA2, GCGR, COL2A1, NPC1L1, RRS1, FAXDC2, RUNDC3B, MACROD1, CXCL14, CCL16, KIF4A, AR, BOLA2B, FOSB, CDC37L1, PLP2, ENTPD5, SMYD3, CYP1A1, SSR2, AFP, MCM6, SPAG5, CCNB1, CHD7, GMPS, TUBB2A, F9, CLIC1, SCP2, ENO3, ACADVL, BOP1, ID4, RFC1, ADIRF, PPARGC1A, HSPA13, TBCE, AGL, SAA4, NAT2, GADD45A, GNPAT, ANGPTL4, CANT1, HAO1, GSTZ1, ALDH1B1, LGALS3, MAN1C1, SORD, PDGFA, CYP39A1, DAP3, CHST4, MEIS3, SPON2, VRK1, CDHR5, NNMT, PLGLB1, HAAO, SORL1, CIDEB, PLPP3, LPA, SLC6A16, TASOR, CD302, ELOVL2, ACTL6A, KLKB1, VNN2, CYP4F3, IMPDH2, ASNS, ZWINT, PCK2, PRELID3B, PLAC8, RACGAP1, LRRC59, C4BPA, DKC1, HSPH1, CKAP4, LIME1, TSHZ1, CACYBP, TAT, PLAAT3, PTH1R, NR0B2, CDC7, APOF, ACSM2B, FANCI, CYP2C9, AOX1, MGLL, STAB1, GRHPR, ACACA, TOP2A, SLC23A2, ITGA6, AIDA, ABCA8, CAPN3, SIGIRR, TFRC, CXCL2, CDO1, PLEKHF2, NDC80, MMUT, RNF187, KCNN2, CPN2, CCT3, FGFR2, SOCS2, TYMS, CBX1, RAB17, GCDH, DNASE1L3, RALA, MUC13, CDC23, FCN3, MXRA5, TM4SF1, ACBD4, ACSL4, EEF1E1, SPARC, SQSTM1, PLIN1, HBB, FMO2, RND3, HPX, DPYS, MAPK9, LHX2, KLHL23, PER1, OGDHL, PNO1, CDKN3, LIPC, CDKN2C, GMFB, MELK, TPX2, STMN1, CPS1, PEA15, NPY1R, POGK, RNASE4, PCOLCE, KCNJ8, LPCAT1, SLC22A1, SLCO1B3, BAAT, KDM8, UGT1A6, SUZ12, GADD45B, LAMC1, HIC2, MRPL13, F12, RORA, ST3GAL6, RBM34, IGL, MCM4, ALDH6A1, CENPA, CAPG, SH3YL1, HMGB2, G6PC1, GPLD1, SPINK1, MAGED4B, STK17A, DIO1, HMGA1, NUP107, ADH1C, JCHAIN, ETFDH, HPD, LYRM4, ADH1A, ACP1, ALDOB, CDK7, PHGDH, NELFE, CPD, CPN1, PIR, LPGAT1, CYP2C18, ENPP4, CYP2C19, ESR1, VSIG4, GTPBP4, SLC10A1, PDGFC, TXNRD1, CCNB2, GCH1, TTR, SAC3D1, ADCY1, TKFC, HYAL1, SUCO, SMAD6, ME1, TMEM131L, CCL15, HJURP, ABCB4, FOS, BTG3, ECHDC2, RRP15, CSAD, FCGR2B, SULT1C2, SERPINI1, NSUN6, C1R, ACSM5, ALDH2, IGFBP1, SATB1, POLE2, HP, TTC13, PRCC, GJA1, MRPL42, HSD11B1, SCAMP3, CFTR, BCKDHB, STEAP3, PRP4K, PTTG1, IGFALS, ASPA, C8A, HELLS, PTGIS, TMEM38B, SLC38A6, IGFBP3, SRPX, ABCG5, CD163, ECM1, PLVAP, MID1IP1, ECM2, LEPR, GABRE, PRODH2, SLBP, TAF9, SMC3, C8B, PPP1R1A, MTR, CAT, HSP90AB1, TMEM106C, C5orf22, BAG2, SRD5A2, DUSP12, ADGRG6, CKS2, ZBTB16, MAD2L1, SLC37A4, FCN2, EXPH5, ACSL5, SERPINA10, MARCO, ENPEP, RBM3, DLGAP5, TRIM37, IGF2BP2, EGR1, TP53BP2, NUP205, CCL19, CA2, MPDZ, LY6E, TTK, NPC1, ACADSB, SKAP1, CES1, SLC22A7, PSPH, BDH1, HSPA14, COL5A2, LUM, SF3B4, TFR2, ATP1B3, SULT1A4, BDH2, CYP3A5, LRRC1, BHMT, CYP2A6, PON3, PDK4, PEMT, MRPL9, RIDA, MME, TUBA1C, MFAP3L, MT1HL1, AURKA, SYPL1, GOLT1B, PSMD14, FDPS, ENAH, ADNP, SLC6A13, NUP133, MAGEA3, CFI, CDC123, HAT1, RHOB, TPRKB, MOSPD1, COMT, SAE1, ASPM, ARMC1, IGF2BP3, FAM149A, ZFP36, SCRIB, ITGB1BP1, APOC3, PFDN4, COL4A2, CBR4, G0S2, CD4, ATIC, DESI2, H2AZ1, CCT6A, CYP4F12, PGM1, PAIP1, ACOX2, HRG, PRKDC, RAB26, ORMDL2, ABCA6, NR4A1, TPGS2, AKR1B10, GJB6, LMNA, IDI1, GABARAPL1, DLG5, ECHDC3, MYLK, SOX4, CA5A, GHR, DAO, APCS, NEK7, GMNN, SPP2, SLC17A3, PBLD, EDNRB, POLR2K, SGCE, ANGPTL3, MOB4, HSD17B2, SPATA6L, SERPINA4, CCT2, CYP2D6, SERPINC1, UGT1A4, MDK, FADS1, SNRPD2, UXS1, GSTM2, MCM2, OLFML3, AUTS2, CYP26A1, PRMT3, ADRA1A, CRIPTO3, MT2A, HBA1, REG3A, NDRG1, EZH2, RGN, AGO2, PSMD10, OAT, SNRPE, SLC6A12, COCH, CKLF, MAT1A, MPZL1, ATAD2, RCN2, RMI1, SLC28A1, C8orf33, DBF4, IRF8, GBP2, MEP1A, SELENBP1, APOA1, DMD, GLS2, ADAMTSL2, ECT2, GRAMD1C, ASPN, PRIM1, SLCO1B1, TARBP1, PHLDA1, MMP9, ACADL, CYP1A2, TP53I3, GLYAT, SLC35D1, ZGPAT, AASS, KLHL2, PAMR1, PODXL, INS-IGF2, SNRPB, TXNDC9, SERPINF2, KMO, RNF125, PCK1, PRODH, RCL1, IGFBP4, RAB29, NR1I3, CYP2A13, CSTB, COL6A2, F11, VPS72, KPNA2, PDZK1IP1, DEK, GCKR, MSH2, CDC20, UGT2B15, MST1, LAPTM4B, C1QTNF1, ADAMTSL3, ENPP2, MMP12, C7, NEU1, IGF1, GSTA4, ACY1, QDPR, COL4A1, YWHAZ, ANXA10, BUB1B, H2AX, BBOX1, LONP2, SDS, WASHC5, CDK1, ILF2, PRELP, NUSAP1, SLC46A3, NECAB3, VNN1, ANK3, MCM3, TRIB1, NR1I2, C1RL, RBBP8, MAP4K4, LBR, CLEC1B, EPB41L4B, SLC16A4, ETNPPL, COG2, ALDH8A1, CXCL12, HSD17B6, ALDH1L1, INTS8, GPC3, UBE2C, OLA1, SEC14L2, STK39, CYP4F2, TDO2, GSTA1, PUS7, RRM2, SAA2, TRIM22, ADH6, SULT2A1, CKS1B, MT1F, TMPO, SPP1, PLG, RFC4, FGA, SLC17A2, H2AZ2, INAVA, C1S, PRG4, NT5DC2, AKR1C4, PIPOX, FBL, RPS6KC1, MTHFD1, TMED3, ETS2, SIK1, CYP3A4, SLC38A4, TOX3, HLTF, SULT1A1, CSE1L, PRKAG2, DCN, SLC1A2, CCL21, CYP3A43, MT1H, CYP2B6, UGT1A3, TUBG1, SLC6A8, SERPING1, SHBG, MT1X, UCHL5, HAMP, TUFT1, PARP12, SYNE1, CDHR2, STAB2, ACSM3, GINS1, ADSL, NAT1, ITGB3BP, HPR, CCN1, STARD5, COL15A1, SULT1E1, DEFB1, PCLAF, PROZ, TSKU, MYO10, PSMB4, AFM, UBAP2L, CYP2C8, PROC, S100P, KAZN, RFC3, RDH5, HOMER1, TBC1D16, PRC1, UBA2, MS4A6A, ANO1, PON1, FAM50A, SLC2A2, LECT2, MT1G, SCNM1, G6PD, FBP1, CA12, LCAT, TPD52L1, ASL, ALDH4A1, PCOLCE2, DHTKD1, HMMR, CTSA, ADGRA3, HAGH, SQLE, RFX5, LCN2, FBLN5, C6, BTBD3, HLF, EFHD1, VIPR1, GOT2, SOBP, ACSL1, NMRK1, CDC14B, CAP2, CKAP2, YWHAH, PKM, DNAJC2, MASP2, GNE, NEB, CYFIP2, DLK1, PBK, PARP1, SULT1A2, AZIN1, IRAK1, PZP, MRC1, DDX39A, SLC38A2, NRAS, LAGE3, CKAP5, CHRD, CDK4, CETP, SLC47A1, SMC4, AQP9, UTP18, GREM2, TNS2, NR4A2, CD1D, CLEC4M, ASGR1, TOPBP1, NCAPG, CYP2E1, CD81, CPSF6, ADAM9, PCSK6, IGSF3, ASS1, AKR7A3, UGT2B28, P4HA2, PIGC, MBL2, FTCD, OTC, PNMA1, CRISPLD2, FOLH1, CDA, ANXA2, TKT, DTYMK, HMGCS2, SORBS2, VBP1, EHHADH, NME1, CNIH4, CPT2, EPHX2, NUP155, HGF, ATF5, DNAJC9, MSRA, RAD21, GOLPH3L, SINHCAF, UBD, CFHR4, FMO3, FXYD1, SSX1

Column: Table2.xlsx-Table_S6-Unnamed_1
Genes (39): LYZ, CPA3, S100A9, MARCO, APOA2, IL7R, TAGLN, KLRB1, C1QA, MYL9, IL1B, TOP2A, CCL5, RGS5, MT1G, CD69, H4C3, FCN3, CAVIN2, CD5L, C1QB, CRHBP, TPSAB1, ALB, DNASE1L3, MKI67, AKAP12, TTR, CTSG, KIT, TPSB2, HP, ADIRF, HMGB2, FCN1, C1QC, ACTA2, STMN1, S100A8

Column: Table2.xlsx-Table_S8-Table_S8_The_primer_sequences_of_the_PMRS_genes
Genes (8): HMGCS2, CYP2C9, G6PC1, FGA, CFHR1, ADH1C, CYP2D6, PON1

Column: Table2.xlsx-Table_S9-Table_S9_The_genes_in_the_clust1_and_clust2_identified_through_limma_analysis
Genes (2225): RASGEF1A, SYNGR1, FAM110D, SLC25A25, HMGA1, AQP9, SERTM2, RELN, LGSN, ACSM2B, BAMBI, SLCO1B1, SELENOP, IL33R, FOXQ1, MMP1, SULT1A1, TTC39C, PITX1, GPLD1, PRELID3A, CYP1A1, UGT8, ANGPTL7, TPPP, DMD, FETUB, TYRO3, PLXNA1, LYPD1, MCIDAS, SLC1A2, CTNND2, NUF2, CKMT1B, GCDH, LRCOL1, KHDC1, GCNT3, SLC4A4, EPN3, ZNF488, HJV, MUC1, MOGAT2, BIRC5, EVPL, GNAZ, ROR1, SPOCD1, UGT1A3, NPTX1, FBLN1, FDCSP, HTR1D, NOL4, PLEKHH2, TMEM156, SDS, SLC1A1, SPINK1, RNF152, CYP4F3, TMED3, TTYH1, ADH7, IGFBP3, PLEKHB1, SLC22A15, TMSB4Y, RNF125, BUB1, RORA, UGT2B4, REG1A, GFPT2, MAS1, CHD3, ARL14, GRPR, CHRNA1, SGO2, H2BC9, SMIM45, GRIN2A, BPIFB1, NAT2, BLMH, NCAPG, VIL1, PEMT, XRCC2, CDC14B, DNMT3L, CAPG, APOA5, AP3B2, PLGLB1, ST3GAL1, ADAMTSL3, ADH1C, DBNDD1, MIXL1, CMTM3, TMEM179, PC, SEL1L3, NRM, SLC25A34, GNG4, SLC14A2, AGMO, MAT1A, PAK5, KLF15, RPL13A, TOX, NFE2L3, LAMP5, ADGRF4, SLC17A1, NEDD4, ACADM, MTFR2, KCNF1, SEMA4A, IMPDH1, NCCRP1, TRPC1, SLC2A1, KCNH3, AKR1B15, PKP3, CTXND1, ACP4, DAO, APCDD1, TMEM100, AKR7A3, MIOX, ADRA1B, SLC22A3, DLX4, AKR1C8, HUNK, CENPA, SMIM32, IGDCC3, TACC3, CHST10, CENPE, COL9A2, ZPLD1, KLHL38, FOLR1, TNMD, SH2D5, SCN7A, PEX11G, HPR, CLDN14, ROS1, ALDH8A1, KLF9, GABRA2, BSND, PDK4, CDS1, ITGB3, DUOXA2, MINAR1, PIMREG, CPEB1, MPP2, SLC22A31, OCA2, EIF1AY, TF, SHBG, MATN3, ZNF366, KLF5, ZNF280A, MTHFS, PPP4R4, CLSTN1, SMIM22, RGS5, SACK1B, KNG1, CYP3A4, GPR84, ACKR5, NKX3-2, UPK3A, BCL11A, TMEM151A, MCC, SELENBP1, SLC25A47, NEURL1, PTGES3L, TSPAN15, DCHS2, APOM, SLC26A9, PRKAG2, ECT2, TGFBR3L, PLCG2, IER3, PRR36, SYT13, TMEM82, CCNB1, SERPINC1, FMO2, A1BG, PKIA, ST6GALNAC5, LEAP2, FBXO41, LECT2, CES2, SLC26A1, PRR11, KMO, TTR, RASAL1, KIF5A, HOXD1, PROZ, SLC51A, TRIM73, PXMP2, TPM4, CCNI2, APCS, TMT1A, PKIB, CA12, MLXIPL, C3orf52, FAM186B, PLA2G2D, F9, F11, GALNT16, PRAMEF10, LGALS3BP, KCNE5, SULT1E1, CDH17, ALDH6A1, RPL8, PAQR8, P3H4, CNGB1, CYP2U1, ZDHHC11B, LPCAT4, SHOX2, GRIK4, MS4A8, SMARCD3, ABCC9, ALDOB, CIP2A, XAF1, PFKP, FCN3, CFHR2, ZFY, RAMP3, CHST11, ITGB4, SLC47A1, PAGE4, MMP9, KDM5D, DPF3, ECEL1, CPT2, ARID3C, FITM1, PGAP4, ADCY1, AR, CENPM, MBOAT4, MT1A, PLXNB3, SLC17A2, ASPA, DDX53, RCAN1, CYB5A, SLCO1B3-SLCO1B7, TNFRSF21, PAFAH1B3, MUC5B, ZNF888, VWDE, ASCL2, TGFB1, ANKRD18B, OLFM4, RNLS, RMDN2, SPARCL1, TMEM252, TTC9, GRM4, MYB, KAT2B, GNA14, F2, TFAP2E, MAMDC2, SLC2A10, IL6R, DDR1, NR1I3, AURKB, NR1I2, HOMER1, CLDN4, GSTZ1, IGSF23, ARNT2, PCP4L1, HOXC13, MLIP, CIMIP5, FIBCD1, KIAA1549L, CP, GLP1R, TNFSF9, CPB2, NDC80, ACSM3, GLYATL1B, IGF1, CYP4A22, CLEC3B, KRT17, MDK, GPD1, PRAMEF11, FABP6, LUZP2, NXPH4, MAL2, SLC35F3, CDT1, CYP2W1, PCYT1B, ZC3HAV1L, RIDA, PAK6, TSC22D3, EMCN, HSD17B4, CTNNA2, ANKS4B, HID1, HTR3A, TNFAIP6, PODXL2, CTNNA3, TROAP, FGFR3, C1QL4, MMP10, GAST, SPRING1, GLYAT, CYP11A1, BOK, DNAAF1, PITPNM2, AKR1C2, ADH1A, IDNK, ACY3, CFHR4, CRYAA, SGPP2, KRTAP5-6, KIF4A, PRR15L, EDAR, IL1RAPL2, RBP2, OTC, INAVA, SACK1A, SSTR3, SCRN1, SCP2, C4BPB, PSAPL1, C8B, CDCA7, EN2, ZNF296, FBP1, SAR1B, DLX6, LRRC1, CPS1, KIF20A, AADAC, FMO3, PTHLH, TRPM8, TMPRSS3, NKPD1, OR14J1, C11orf65, GLRB, ULBP1, PBLD, CRACD, CHI3L2, B4GALNT4, SPINT1, ORM1, PHLDA2, KCTD17, UCHL1, TRIP13, TRIM59, ACMSD, H2AC11, LRRTM4, EPHA6, LEPR, CCL26, LRRC52, KCNJ16, HYAL1, CASKIN1, TTC36, GCKR, SPP2, PTP4A3, DNAH11, INSL3, TMEM63C, LIMK1, HMGA2, CCDC158, NCK2, SPATA46, UGT1A10, IFITM10, TBX10, IFIT1, CEACAM7, SULT1B1, GDF10, SPINT2, OBSCN, DMRTA1, ABCC1, GBP7, SAA1, OXTR, CHGB, HPD, MT1X, CDH10, SLC7A7, YBX3, TSLP, LHX3, FOLH1, CDH23, HMX3, CFHR1, ATP10B, SLC5A1, SLC25A42, XKR9, CERCAM, CBS, SSTR1, WNK3, FUT4, MACROD1, HOMER3, ASCL5, UGT1A4, SAPCD2, KLKB1, TPRG1, BCAS4, ETFDH, CD24, BDH1, SAA2, PPP1R14C, GPC3, PYCR1, ARHGEF2, ITIH1, CA9, MROH2A, SLC10A6, PLA2G2C, PAQR5, TCP11, PPARA, SLC16A9, DPT, APOF, TFF3, PDCD1, CADM1, PADI1, FNDC5, ALPL, COMP, AMACR, EVC, MCHR1, KLHDC1, AFM, ISL2, SLC9B2, SLCO5A1, NRSN1, CNGA1, ADCY10, BOC, NAP1L5, LYZL1, CHAD, RPS4Y1, PANX2, SLC6A13, HPDL, HOXC8, ACKR1, ITIH4, ESRP1, TRNP1, MLYCD, SOX4, MTHFD1L, TAT, FUT2, PTCHD4, AZGP1, MARCKSL1, CYP4F11, RERGL, ANLN, LMX1B, GULP1, FOXM1, ADGRB2, KDM8, CRHBP, MEP1A, GOLGA6A, SFTPD, ALAD, ETFBKMT, TTC39A, PCK2, FFAR2, POU3F2, ACOX2, ZNF385D, CDH6, BCL2L14, ETV4, HAAO, PRR18, GCGR, IGSF3, HAO2, ADHFE1, ADAM28, KIF18B, CCL25, FOXN1, TAF7L, FERMT1, USH2A, CYP4A11, PKLR, BHLHE41, SLITRK3, BPHL, MSRA, DNASE1L3, ANGPTL1, ACSM1, ATP2C2, TRIM31, DPP4, ERCC6L, G6PD, SPIB, PDE3B, B3GNT3, PI4K2B, CHST4, SERPINA4, PDE9A, NTS, ASXL3, MME, IL1RN, SLC22A10, S100A2, RPS19, DYNLT4, NCAPH, SLC22A25, UGT2B17, CYP2B6, ERVMER34-1, PKM, STK33, RNASE4, CES1, ANGPTL4, DCXR, CA2, OCIAD2, GYS2, UMODL1, CLSPN, PAPSS2, CPA2, ARPP21, RAB25, NKAPL, SHISA3, INPP5J, POLQ, CACNA1E, CTLA4, DMGDH, GAL3ST1, MACROH2A2, MMD, CYP2C9, ILDR1, MAB21L3, ZIC2, SLC13A5, MYRIP, MPPED1, SLC39A4, CACNG4, AFP, SUGCT, LHFPL3, SHISAL2A, MAN1C1, MT2A, NLRP11, BIRC7, STEAP4, RAD54L, SULT1C2, CBX6, GJB6, PITX2, CCL20, SPDEF, ANGPT4, FAM169A, CYP4X1, PGM5, SRC, NLGN4Y, RORC, S100P, TNIK, FOXO6, ADAMTSL4, BMERB1, SKA3, NICOL1, IYD, NTN1, CD1A, ORC6, PHYHD1, CES4A, GSTM1, ACSM2A, VAX2, NLGN4X, FXYD2, STBD1, TFDP3, GIPR, FOXL1, RUNDC3B, THRSP, CTSV, ABO, RXFP4, SP8, APOC1, GDA, ETNPPL, PDE2A, SPECC1, TMOD1, XDH, RAMP1, ARID3A, DAAM2, PBK, NCAN, HDC, CTXN1, MAGEC2, ARFGEF3, LEF1, RTKN2, VEGFB, P2RX3, WDR62, SLC44A3, HAPLN1, SPACA7, PRAP1, GNAT1, CRPPA, IGF2, KIF26B, PAEP, HASPIN, HSD3B2, SPDYC, FTCDNL1, TMSB10, HEY2, OLFM2, DRP2, CLTRN, GPM6A, ST8SIA6, ACAD11, CCDC170, HAPLN3, GRHPR, USH1C, PIK3C2G, C12orf75, CXCL8, ELFN1, KLHL32, DQX1, ITGA2, PROM1, FAM240C, C1orf116, ZDHHC19, ZBTB7C, POR, WNK2, BTNL9, GLDN, LPA, PTGER3, ASF1B, ZNF214, ITGB8, AQP4, EPS8L1, SLC25A15, ALDH5A1, SLC16A3, SH2D2A, GLIPR1L2, TMEM132A, CHRNA4, ITPR3, ZNF93, CCT6B, ERFL, CLDN18, SLC6A6, ZNF496, CDA, TMEM25, ABCC6, RETREG1, HK2, S100B, B4GALNT2, RUMY3, GPR146, ZMYND12, HS3ST5, SNAP25, ZNF541, CTCFL, SORCS1, GLYCTK, AKAP6, GPIHBP1, RAB17, ADORA2A, PAGE5, RTP3, CACNA1G, SLC6A3, SEC16B, ZNF714, CAPN3, CPEB3, GPRIN2, TDRD15, PTGES, DPP10, TESMIN, CPN2, ASTN1, OGDHL, GAL, ZNF239, DUSP9, DHTKD1, TRPC5, RGS20, CDCA8, MAPK15, COL2A1, ORM2, LRP8, CYP2C19, MT1M, ECHDC3, GPAT3, TMEM178B, NOVA1, HOXA13, TMDD1, NT5DC4, CFAP70, HMCN2, GABARAPL1, ABHD1, AVPR1A, SLC27A2, OSBP2, MAGEB17, DSCAML1, ABCB4, HOXC6, GNAT2, SEC14L2, GADD45A, EGLN3, CYP26B1, GPT2, SFRP5, PLCH2, ASL, KIF2C, SLC16A12, SLC13A3, OMD, CES3, PPL, EPS8L3, MST1, UGT2B15, PIF1, HAGHL, NUDT7, FMNL2, SOX9, TTC39B, GJC3, ACSL5, PDE11A, FA2H, CLXN, PLXNA3, KCND3, NR0B2, TRIM17, ANO1, NEU4, MEX3A, FRMD7, MYCL, FKBP10, GPR35, HMGCLL1, E2F2, ASPNAT, PI3, CBR1, SLC23A3, ACSL4, SOCS2, MROH8, ERP27, IFI27, N4BP2L1, HJURP, CBLN1, RAP1GAP, NPTX2, LINGO4, FBLL1, UBE2T, SARDH, NPPB, CLCN1, GALR3, HOMER2, DNM1, GCK, SYBU, LAMA1, FAM131C, DLG3, MTARC1, MASP1, SBK2, SMYD1, SLC16A2, LIPG, GRAMD1B, CRMP1, KCNJ8, RAB3IL1, RGS2, FAXDC2, KCNK9, SPATA17, HRK, BMF, KEL, ANO9, SLC7A9, RAP1GAP2, SPTSSB, KREMEN2, STX1B, TCF24, SYT7, ANGPTL6, GLT1D1, CFHR3, NLRP6, CADPS, SLCO4A1, ACAN, ID1, UGT3A1, ACADL, MGST1, G0S2, SLC26A8, UROC1, ISM1, POU2AF3, ACAT1, MTCL1, SPX, MOGAT3, ADAM12, PLEKHS1, FGF21, BEND3, MT1G, CYP4V2, PANK1, CYP3A7, TFAP2A, GP2, SLC9C2, APOA1, SEMA3C, HOXC10, ENO2, PRAMEF2, MAP7D2, GADD45G, ZBTB16, BPIFB2, BPIFA1, GPR160, REEP6, HCN4, SYT8, VANGL2, BTD, XYLB, SRD5A1, FAM107A, FMO4, SLC22A1, GPAM, FAH, CA5A, SLC4A3, BMX, VTCN1, SERPINH1, CR2, BCKDHB, TIMP1, NUDT6, CFHR5, CASQ2, ASAH2, LCAT, SAXO4, PRG4, TBX15, MGAM2, OLFML3, CYP3A43, PSD3, SHD, DTL, ABCA9, SIX2, UGT1A6, ACSS3, CYP39A1, F12, HTR2A, KISS1R, FUOM, ITGB6, GALNT15, PRAMEF33, CGNL1, SLC6A8, PCSK6, WNT10A, REEP2, GLTPD2, GIPC2, GPT, CLYBL, RAG1, FRMD5, IFNLR1, LIMS2, PLG, C16orf96, ACOT4, DEPDC1, CDC50B, FAM171A2, CCL23, FOXJ1, UGP2, BAIAP2L2, ALDH1L1, KIRREL2, VEPH1, ZFHX4, ACSS1, SEC14L6, CXorf66, PRKAA2, LBHD2, LIPC, PTK7, ZG16, MYO1B, EPHX2, COL25A1, CLIP2, PHGR1, PLAAT2, PFKFB1, USP2, TRPM1, DCDC2, ESPN, LGALS14, EXPH5, RCOR2, SHF, DHH, PGLYRP2, PRAMEF4, CHRM3, TIGD2, TGFA, C1orf105, RRM2, ACVR1C, COL1A1, RHOV, RNF183, FGA, TDRD10, ZMAT1, ECM2, MPDZ, DRD1, SLC7A1, SLC27A5, CHEK1, HAVCR1, MAGED1, SSX1, RECQL4, ETNK2, IGF2BP3, AOX1, B3GAT1, GAD1, SLC41A2, ADH4, CDCA5, LHPP, FAM3B, FZD2, CDX2, SPHK1, ANKRD37, ABCB5, DNAH6, GASK1A, DAB1, MYO3A, MT1E, C9, SMPX, UGT1A1, CCL14, CLDN15, CCDC187, MCCD1, SLC22A2, ZNF233, MAGEA4, ATP8A2, SLC2A9, PRAMEF15, AQP8, MELK, SLCO4C1, PACRG, FANCD2, SIAE, ELOVL7, ITLN2, BCHE, RUNDC3A, CNTN3, ABCG2, ADRB1, AUTS2, RAB34, TRPV6, GAREM2, PNPLA7, SPTBN2, GALNT5, PCK1, TFF2, ANG, TM6SF2, ADORA1, ACSL6, ACBD4, CRYM, SMPDL3B, PFKFB3, GOLGA8M, ITM2C, NKAIN3, SPSB3, ZNF99, CKMT1A, RHCG, SLC16A4, CCL16, VCAN, ESYT3, SRSF12, MTHFD1, C11orf97, SLC45A4, SLC26A3, DEPDC1B, DKK1, TMEM88, RCL1, STARD5, ADAM22, WNT9A, ZNF648, SHMT1, ZIC5, MEP1B, TFPI, SLC35D1, ZWINT, BHMT2, PROC, RENBP, IQCN, ZNF385B, FGF14, SRRM3, TMPRSS9, CDC6, ORAI2, HADH, ERICH3, CCDC38, TLCD5, CTHRC1, COL11A1, NOTUM, GOLGA6B, EMILIN2, CDC25A, FAM81A, SLC1A5, MEIOB, GNAO1, FREM1, PNMT, LRRIQ1, KCNB1, SLC1A7, PRAME, NSUN7, FBXW10, GHR, RAB36, TLR10, RAPGEF4, ST18, GPRIN1, FTCD, S100A14, SEC14L3, BICD1, DUSP4, NOS2, CWH43, STRA6, CYP2D6, KRT80, BUB1B, DLEC1, SCUBE1, IKBKE, AKR1C4, CUX2, CTSF, IL2RG, CAMKV, TSKU, CYP26A1, SLCO1A2, DHODH, GCH1, ABCB11, SLCO2A1, RBP7, PRRX2, FAAH, LIN28B, DSG2, CAT, SCN4B, MELTF, QRFPR, FAM184A, HOXC9, CLEC4M, TEX19, HOXA10, SLC6A2, DHRS2, FMO5, ARRDC4, RTL9, RUMY4, C4BPA, ISYNA1, IL4I1, GPR75, LAD1, BEX2, ATF7IP2, INHA, CSAD, TNFRSF18, SMOC1, CD7, ISM2, BBOX1, SHCBP1, CNKSR1, ADORA2B, AKAIN1, SERPINE2, CCNJL, TRIM50, PRODH2, ACTL8, LDHD, SPP1, RGPD3, LILRB5, CA4, ANKRD29, MYEF2, TICRR, C6, FHDC1, HLF, COPZ2, RGS1, APOL5, SLC25A30, RPLP0, SULT1A2, NRN1, PPP1R9A, BMP10, CPN1, S100A11, TDO2, HTRA3, ADRA1A, H2AC25, CYBA, LBX2, CERKL, CNDP1, CEACAM6, LHFPL2, CYP8B1, SLC28A1, TMEM47, ANKRD22, ABHD6, IGF1R, FAM149A, ASPHD1, RAD51, PLA2G12B, TET1, SUSD4, CHST9, NFIA, SLC7A10, ASPG, ZNF813, FCAMR, LTB4R2, SERPINA11, PACSIN1, BLACAT1, OTX1, LIF, HNF4A, PCLAF, PLA2G4F, MFSD2A, INSIG1, MYBPC2, SLCO1B3, FGGY, SCG3, TMC5, KIF15, DIO1, NR3C2, LPCAT1, SLC6A15, CCDC74B, HSD17B6, ART4, TLX1, TAFA5, PLBD1, DUOX2, PECR, ALDH2, MTTP, GNE, CYP2A7, S100A6, SOX11, FXYD3, BICDL2, NTM, HSD17B13, SELENOM, TMEM51, ACOT6, GAS2, HPX, TMEM61, UAP1L1, GRIA3, DDC, PRODH, RFLNA, AKAP3, HTR2B, COBLL1, FOXN4, SLC2A4, C8A, PAH, CDHR5, AHSG, DMBX1, NPR3, PIPOX, MAD2L1, CCDC73, SPATC1L, CDH16, F5, FAM241B, UHRF1, HELLS, ARMC3, UBE2C, LAPTM4B, MLLT3, NTN3, KCNG1, CTSE, LMOD2, MGAT2, SPRYD4, PROK1, UPK1A, MFAP2, FCN2, SKA1, GNMT, DLX5, BCO2, MSI1, LPAR2, PIK3R1, EPHX1, PINK1, NKAIN1, PPFIA4, GRHL2, IGDCC4, VIPR1, APOC2, HOXC4, RTL4, SLC16A11, FABP4, EPHB6, CFAP57, IGFL2, SMIM24, CBLN4, FCHO1, STK39, USP9Y, PPP1R14D, INSM1, MAGEC1, CREB3L3, FXYD1, NPFFR1, CYP2E1, DPYS, RGS6, HMGN5, SOX12, HGFAC, CLEC5A, GCAT, CERS1, CYP4F12, DGCR6, THBS4, ARHGAP40, SPMIP4, PDX1, GLOD5, RANBP3L, PPARGC1A, KANK3, EFCAB12, TKFC, ADAMDEC1, EFNA5, SLFN13, FGF7, GLYATL3, SYNGR3, STEAP3, MICU3, REPS2, TRIM71, UGT2B7, B3GALT2, MAOA, MISP, FAM163A, HSD3B1, PCNX2, APLP1, FAM151A, ALDH1A1, KCNJ4, TMC3, RHCE, ABCC11, ACOT11, TERB2, FAM227A, ASPM, STEAP1B, PDP1, EPCAM, KRT19, POU2AF1, SLC30A1, DHRS4L2, CDK1, ZBED2, SLC34A1, LONP2, SLC46A3, MAGEA10, CLEC2L, NAP1L2, F13B, DLX1, CCNB2, JAKMIP2, SALL1, IGFBP1, ANGPTL3, C7, KCNJ10, EPHA10, ADH6, CCDC136, ACKR2, TPX2, G6PC1, SACK1F, SLC10A5, SLC6A14, IGF2BP1, MNS1, KIF18A, NRG1, EIF5A2, SPINK4, C1S, POPDC3, ORC1, STPG3, KCNH2, HAGH, C6orf132, NEURL3, CRIPTO, CCNA2, CPNE7, GINS1, RBBP8NL, CMBL, GAS2L3, FHOD3, MMP11, MCM10, ZNF320, NEK2, SMOX, MUC12, IRGM, ACE2, CAPN6, FGFR2, GDNF, TRIM55, RND1, PGRMC1, FRAS1, IDO2, RNFT2, LRFN1, SERPINF2, HORMAD2, HRG, GPR17, TOR4A, SFN, LTB, WNT7B, SNX31, ATP6V0E2, HOXB9, AQP11, HEPACAM, MOV10L1, FAM9B, KCNE1, SELE, SLC7A11, CPED1, SLC38A3, DKK4, SSTR5, RAB42, AASS, ASIP, RNF144A, ZG16B, SALL2, AKR1D1, DLX3, PTTG1, IRF4, APOH, CYP3A5, AVPR2, SLC25A18, CLIC3, TLCD3A, FZD9, ATP11C, IGFBP2, CYP2A13, TRO, TNNT1, FAXC, PNMA1, ALAS1, NKAIN4, TMC4, FER1L6, ADGRA3, FGG, SLC6A1, MGAM, A4GNT, LRP2, CD1D, HACD1, ABCG8, APOA2, ABCA8, TBX3, GLS2, NDRG1, MMP12, DEPDC7, LAMC2, DKKL1, VWA5B2, EXO1, PAPLN, DZIP1L, LYPD6B, CD302, SLC7A2, MSMO1, SULT2A1, ADI1, BCAS1, FBXO2, ACRV1, HERC5, ADRA2B, P2RX5, PRR19, H2BC26, ZNF695, CDC45, DMBT1, ARL4C, FRMD1, CYP1A2, ANXA13, CNTN1, SEMA4D, PEG10, OPRPN, KIFC1, IAPP, CYP2J2, SLC34A2, DMRT2, TTBK1, HSD17B8, NRXN3, KIF3C, TEX15, ALDH7A1, GUCY2C, CYP2A6, EPHB3, CENPF, HOGA1, RXRG, CTH, RGN, ADAMTS17, PON1, SERPINA6, SYTL4, CNKSR2, ANKRD24, ADCY8, TCAP, TMEM150C, TGM3, SALL4, IRF6, BACE2, AADAT, FAM180A, MUC6, ANO3, PLK1, THSD1, SLC29A4, SLC38A4, ENPP5, POSTN, LRRN1, TMEM150B, PGC, CENPW, RDH5, EVA1A, ILDR2, LCN12, KLHDC8A, KIAA2012, SELP, CDO1, GUCA2A, ABCA6, SLC6A19, LOXL4, ARHGEF38, CBLN3, IGF2BP2, FCGBP, CLDN2, CECR2, EPPK1, PIGR, ACSL1, PAPPA2, GLYATL1, CYP27C1, PLPP2, BPIFB6, CA14, ACAA1, CCDC177, TEAD4, NUGGC, ADGRG7, ADH1B, OIT3, CFAP91, CIMIP2C, ESR1, KIF11, CYP19A1, SMIM14, APCDD1L, GPR27, SERPINA7, KIF12, ACOX1, CFB, CD207, PRSS22, OSGIN1, NCAM2, SOWAHB, QDPR, BRSK2, MACC1, SEPSECS, SHE, TECTB, PTPRS, MDFI, ASIC1, CAPN11, GGT6, GATM, NRG3, CYP27A1, SPC25, VSIG2, NAGS, ITPR2, BLM, SLC28A3, SRL, GTSE1, SVOP, AGMAT, CDCA2, EHHADH, CYP7A1, ZNF711, ABCC2, IGFBPL1, KIF23, MTARC2, ITGA3, SEPTIN4, MFAP3L, MBL2, MCOLN3, LRRC3, EGFL6, AQP10, TLL2, PDZK1IP1, TTPA, GDPD4, GPC4, GREM2, SEMA3E, ACACB, ARK2C, DBH, GREB1L, HLA-DQB2, ADAP1, UBXN10, BMP7, TOP2A, SPACA6, BAAT, HS6ST2, ARHGEF26, SPATA12, ASPDH, SORL1, CDCA3, OVOL2, GJA3, PRSS21, CHAF1B, ARSF, DIRAS1, TLDC2, DLG2, CXCL5, RIPPLY1, CDHR2, SIX3, CYP2C8, PALMD, MASP2, MOGAT1, CTSO, RSPO2, TENM2, SLC2A6, APOC3, SLC35F2, TMEM163, LGALS2, SINHCAF, ASCL1, COL22A1, MPZ, ABCB1, SLC17A4, CYP2C18, A1CF, CCDC196, FOXF2, TEAD2, SLC30A10, LMOD1, FER1L5, ACADSB, TFF1, SAA4, ATOH8, NLRP14, SYT9, C3orf85, SPINDOC, UGT1A9, ANKS6, CLIC1, NRSN2, AGR2, SRD5A2, CKAP2L, DDX3Y, NUDT12, SSTR2, AMDHD1, PCLO, GSTA1, CES5A, TLCD4, MYBL2, PLGLB2, AGXT2, SIX4, KRT15, PPP1R1B, UPP2, MZB1, CIMAP3, RIBC2, GSTA2, CALB2, ANXA10, PNMA3, MAGEA1, NR0B1, DIRAS3, PCDH20, ATP6V0D2, SEZ6L2, BPIFA2, TUBA4B, RSPH14, GPR119, KRABD3, PRG2, INHBC, IZUMO4, AGXT, UTY, DSG1, TPBG, BCL2L10, ALB, DLX2, POU2AF2, TMC6, ST3GAL6, SLC5A2, NT5DC2, CYP17A1, CBY2, FAS, AMY2B, GPR88, SPATA18, PPP1R3G, KLF12, PCSK1N, NECAB2, ABTB2, COLEC10, GLIS2, PNMA8A, FYB2, REN, LONRF2, ADGRV1, PLEKHG4B, CYP4Z1, DHRS1, SLC38A1, IFIT2, SLC22A12, NCMAP, TPPP2, NOS1, HOXB13, SLC2A12, STIMATE, ZIC1, MARCHF3, PON3, GOLGA7B, SLC75A1, PRSS16, PDXP, ENTPD5, EFHD1, DPEP1, CEP55, DAGLA, CYP4F2, PMAIP1, ENTPD8, WIF1, MARCKS, LGALS4, RNF24, HSD11B1, OR12D2, IBSP, LINGO1, MAPK13, CD5L, ACAA2, PLP2, B3GNT8, IL27, HGD, PIWIL4, TMEM232, ADM2, PLEKHG4, TREH, COX6A2, YWHAZ, BHMT, NRCAM, SLC22A7, LRRC36, FBLIM1, NAT8, MRO, TCN1, CEP126, MYLK2, XPNPEP2, QSOX1, CCNE1, CXCL1, UPB1, SCN4A, SLC12A1, SH3BP1, SLC4A11, FAM124B, RGPD2, SLC2A2, F10, TMPRSS6, CD300LG, DLL3, GRHL3, TMEM72, CHADL, HS3ST3B1, ACSM5, NEIL3, OASL, ECHDC2, DCAF4L2, GRAMD1C, SC5D, ZDHHC13, TGFBR3, SNTG1, TEK, DBN1, GPHN, SLCO2B1, TEKT5, VSTM4, UGT2B10, COL5A3, ROPN1B, CREG2, MNX1, TRPM3, GJB3, MAP3K5, IQSEC3, EPO, FAT4, DLK1, MKI67, SCGB2A1, GALP, ALDH3A1, SERPIND1, BICC1, UBASH3B, CD14, TFR2, ENPP7, PTGR1, SIM2, COQ10A, DDN, DPYSL4, ENPEP, PMEL, ITIH5, TNFSF15, RNF144B, GLB1L2, TTLL4, DLGAP5, SERPINA10, ACR, NALF2, XAGE3, DHRS4, SYTL5, NANOS1, SORBS2, DNER, TESC, MROH7, MMP7, CDC20, RAB3D, TMSB4X, SMIM31, OR13A1, PNPO, CREB3L1, ALDH3B2, SORD, SCTR, VSIG1, HKDC1, ADRB2, F8, ITIH3, ART5, RBP5, PPP2R2C, UBE2QL1, OGN, LHFPL4, LIMD2, SLC6A11, ACOT12, PLIN5, HMGCS2, TTK, GFRA1, H2AX, CENPO, GDF2, ASB4, ADAMTSL1, TDRD5, MYO16, PMEPA1, GLS, FZD7, C3orf80, TM7SF2, RBP4, AP1M2, F7, MYLK, KRT23, TMPRSS13, CAVIN2, PEBP4, RGSL1, DMKN, BSN, CRYL1, NAP1L1, HAO1, OXER1, LRRC2, CYP7B1, HP, LYPD6, CDCP1, NAMPT, ACER1, KHK, ANKRD35, ACOT1, PRSS53, DEFB132, PNCK, ABAT, SLC10A1, POF1B, SLC17A3, GMNC, ZNF860, FAM13A, B3GALT5, APBA1, DIRAS2, FGB, ELF4, SLC6A12, IL20RA, TMEM220, IRS2, DGAT2, PLAUR, ALOX5, KLC3, COL8A2, RDH16, ABCG5, ARG1, CDKN1C, SHC4, SERPING1, EVC2, ZNF280B
